Paper: PMC7883422
Gene lists read by software from the paper's tables and supplementary files (Rummagene). Names were converted to human gene symbols, whatever the organism studied; row order is not kept.

Column: 12887_2021_2537_MOESM1_ESM.docx-0-Gene
Caption: SNPs of PRS include: **1**  Additional file 1: Supplemental Table 1. Genetic Risk Score Compositions with only statistically significant BMD-associated SNPs a, b. Supplemental Table 2. Baseline characteristics of children in the Viva La Familia Study by PRS. Supplemental Table 3. Interaction between PRS (with only statistically significant BMD-associated SNPs) and moderate to vigorous physical activity on TBBMD and LSBMD a, b, c, d. Supplemental Table 4. Interaction between genetic markers and calcium intake, dietary calcium/phosphorous ratio on TBBMD and LSBMD a, b, c, d
Genes (6): LEKR1, SEM1, KCNMA1, SLC8A1, SUPT3H, DGKZ

Column: 12887_2021_Article_2537.nxml--Gene
Caption: SNPs of PRS include: **1**  Polygenic Risk Score Compositions1, 2SLC8A1SUPT3HLOC105377989SEM1DGKZMAP 4 K3LEKR1KCNMA1LOC105369777RPS6KA5
Genes (7): SLC8A1, RPS6KA5, SUPT3H, LEKR1, KCNMA1, DGKZ, SEM1
